Gene lists read by software from the paper's tables and supplementary files (Rummagene). Names were converted to human gene symbols, whatever the organism studied; row order is not kept.

Genes (9): FN1 MMP2 PPARG PSMA7 PSMB5 PSMB8 PSME1 TIMP1 VEGFA
Column: main.nxml--Gene
Caption: using a CFX96 system (Bio-Rad) as described previously [61]. Primer details are given in **Table 1**  Primer detailsPSME1PSMA7PSMB5PSMB8VEGFAFN1FN EDAMMP2TIMP1PPARG

Paper: PMC5789218
